Paper: PMC11228229
Source: Rummagene, which extracts columns of genes from supplementary tables. Genes are given as human symbols even where the study used another organism, and not in the table's order.

Column: jcp-2023-209173.nxml-Table_4-Ptnumber
Genes (10): SUPT20H, C3, C4A, C6, C12orf57, C9, C2, C7, C5, PLAC8
